Paper: PMC13661671
Gene lists read by software from the paper's tables and supplementary files (Rummagene). Names were converted to human gene symbols, whatever the organism studied; row order is not kept.

Column: 10456_2026_10097_MOESM1_ESM.docx-1-Antigen
Genes (6): ATXN1, CD34, CD44, PDPN, PECAM1, PTPRC
